Source: Rummagene, which extracts columns of genes from supplementary tables. Genes are given as human symbols even where the study used another organism, and not in the table's order.

Genes (93): XPO5, CRCP, PTBP1, IL34, H4C3, GNA12, NPVF, LIG3, POMGNT2, CSE1L, AGMAT, FAM217B, RRM2, CD81, ATAD2, IPO7, SSRP1, NUP160, PLXNA1, SUV39H1, SYNCRIP, FKBP14, PRSS23, PABPC4, NONO, CASP8AP2, C11orf58, PA2G4, DOHH, MFSD12, ATP5F1E, KIF2C, CCNE1, SRSF6, CDK5RAP1, ABT1, KIAA1143, UTP18, SSB, FIBIN, PTPN1, HPDL, HBS1L, DPP9, NAA16, PRPF19, POFUT1, ORC6, SF3A3, SNRPD2, SRM, MRTO4, TMEM161A, JUN, MCM4, MSH6, WDR46, CXCL2, MCM6, CHAF1A, CPNE1, MRPL4, GEMIN5, CXCL3, ADNP, FAT1, XRCC1, SEC61G, MCM10, BRCA1, SNX10, GNG4, MRPL11, TPX2, DDX55, KIAA1586, ID1, GEMIN6, ERMARD, GPX7, ZHX3, TP53RK, MYC, NEU1, STMN1, KIF11, CGAS, ANAPC7, FEN1, RRM1, CSTF1, TOP1MT, GMEB2
Column: CAM4-12-8981-s001.docx-0-Gene
Caption: ≥ 2. We identified 95 upregulated DEGs in complete responders (Figure 1A and Table **S1**)  Table S1. Table S2. Table S3  Click here for additional data file

Genes (33): SYNE1, TP53, PKHD1, DNAH5, USH2A, FBXW7, PIK3CA, FAT3, CSMD3, TTN, LRP1B, SPTA1, MUC16, NEB, KRAS, COL6A3, NRAS, APC, UNC13C, DNAH11, HYDIN, PEG3, SACS, XIRP2, FLG, UNC80, ATM, SMAD4, OBSCN, ZFHX4, FAT4, RYR2, RYR1
Column: CAM4-12-8981.nxml--Gene
Caption: according to the enrichment of the CRS signature in TCGA database. We analyzed the **3**  Mutation profile of patients in TCGA‐READ database with high and low CRS signatureAPCTP53TTNKRASSYNE1RYR2FLGLRP1BMUC16FAT4FBXW7FAT3CXMD1UNC80HYDINDNAH5PEG3SMAD4NEBDNAH11RYR1NRASPIK3CASACSOBSCNATMUNC13CCOL6A3PKHD1USH2AXIRP2SPTA1CSMD3ZFHX4

Paper: PMC10134325
